Paper: PMC11431161
Source: Rummagene, which extracts columns of genes from supplementary tables. Genes are given as human symbols even where the study used another organism, and not in the table's order.

Column: entropy-26-00767.nxml-Table_2-Feature
Genes (18): CAD, CAPN10, CDKL3, CLEC3B, DDX55, DHX37, GNL2, KPNA2, MED8, METTL3, MIX23, NUP107, POLR3G, RBM28, RUVBL1, SLC41A3, TRMT6, YARS1
